Paper: PMC11385326 (part 2 of 2)
Gene lists read by software from the paper's tables and supplementary files (Rummagene). Names were converted to human gene symbols, whatever the organism studied; row order is not kept.

Column: joces-137-261952-TableS5.xlsx-AP2_possible_cargo-Gene_names_AP2
Genes (115): ERBB2 KIRREL1 SLITRK4 CACHD1 SLC39A6 DAG1 LRP5 SLC38A5 ABCC1 ITGA3 ROR1 ROBO2 SLC12A7 TFRC KIAA0319L STARD3 TMEM132A SLC6A9 FLVCR1 ABCC5 IFNGR1 ITGB5 TMEM237 NECTIN2 ROBO1 ITGA1 CEMIP2 ZDHHC5 SLC22A5 MCAM LGR4 PTPRJ IGF2R FLRT2 SLC12A2 CD44 PCDH7 EFNB2 SLC39A10 SLC7A5 FAT4 AMIGO2 MYOF NOTCH3 ATP9A SLC38A1 PCNX3 SLC39A14 TMEM131 LRP4 SLC3A2 SLC6A8 ADCY9 PODXL SLC30A1 SLC12A4 PODXL2 GPRC5A MPZL1 ATP2B1 ATP1A1 TACSTD2 ZDHHC8 STEAP3 RELL1 ATP6V0D1 SLCO4A1 HEG1 LNPEP SLC1A5 VASN SLC38A2 LRP1 CXADR DSG2 ROR2 LRRC8A IGSF3 ITGB8 ATP7A DISP1 MRC2 ECE1 SLC4A2 TNFRSF10A SLC7A11 EGFR NPR3 ITGA6 ITGB1 ITGAV MARVELD2 KIDINS220 ATP13A3 SLITRK5 NECTIN3 LRP6 ANO6 AXL SLC20A2 NOTCH2 PICALM EPHA2 ITGA5 MET SLC4A7 SLC7A2 CDH2 CSPG4 SLC7A1 ITGA2 SLC2A1 XPR1 HLA-A SLC12A6

Column: joces-137-261952-TableS5.xlsx-AP2_possible_interactors-Gene_names_AP2
Genes (123): AGFG2 ARAP1 SCYL1 RABEP1 SNAP47 FERMT2 EHD1 HIP1R PEAK1 SMAP2 MVB12A ARFGAP3 NUMB ITSN1 TBC1D10B REPS1 EPS15 EHBP1L1 SNAP29 NDFIP1 PIK3C2A RFTN1 BIN1 STX6 PIK3C2B CLTC STAMBPL1 STON2 PICALM WIPF1 NUMBL STX7 GRB10 BSG ITSN2 VAMP7 YES1 DAB2 SCYL2 INPPL1 SACK1B LRP8 MARK2 YKT6 ARL15 DENND1A MADD EPN2 AAK1 USP6NL BMP2K AP1B1 EHD2 SYNJ2 AP3B1 TNK2 NHERF1 APC VPS45 ATP6V1E1 FCHSD2 RAP1GAP AGFG1 AP2A2 SCAMP1 CAV2 TRIP10 CAV1 DNMBP TOM1 SLK DENND4C HIP1 ARFGAP1 AP2A1 PDZD11 SNX3 SNX9 AFTPH PTPN23 SH3GL1 SMAP1 PHETA2 STX4 SH3BP4 VPS33B EPN1 SYTL4 TTK APPL1 GULP1 ZFYVE16 CAMSAP2 DCBLD1 SYNRG CLINT1 SYNJ1 MAPKAP1 EPS15L1 PALS1 PLEKHA2 SNX1 VPS37A GAK SNX29 LRPAP1 SPART LDLRAP1 AP2S1 NECAP1 SNAP23 OCRL AP2B1 RAPH1 NECAP2 RASA3 PLD1 AP2M1 REPS2 RALBP1 STX10 BAIAP2 FCHO2

Column: joces-137-261952-TableS5.xlsx-AP3_possible_cargo-Gene_names_AP3
Genes (14): ATP9A SLC12A4 TMEM131 NOTCH2 MYOF RTN3 RNF121 STIM1 CLCN7 ECE1 FNDC3B VASN FNDC3A KIDINS220

Column: joces-137-261952-TableS5.xlsx-AP3_possible_interactors-Gene_names_AP3
Genes (55): PHETA2 TRIM27 ATXN2 MTMR2 PKN1 DVL2 PRKCI TAB1 ERC1 MADD STAMBPL1 VPS33B SMAP2 VAMP7 ARFGAP1 TRIP10 RABL6 EHBP1L1 KIF13A TNS2 CAMSAP2 TAB3 HIP1R AP3M1 SLK AP3S1 RAB11FIP5 DENND4C TAB2 DAB2 SNX9 DTX3L GOLGA2 AAK1 PEAK1 CDC42BPB PIK3R4 PICALM TBC1D5 USP10 CAST ANKFY1 TTC9C MIA3 EHBP1 ATXN2L TTK OCRL SPART AP3B1 WDR81 HPS5 REPS1 ZFYVE16 PIK3C2A

Column: joces-137-261952-TableS5.xlsx-AP4_possible_interactors-Gene_names_AP4
Genes (10): AP4E1 PIKFYVE COLGALT1 SACK1H FHIP1A ACTR1A HEATR5B HOOK1 TEPSIN AP4B1

Column: joces-137-261952-TableS6.xlsx-Export_3_measurements_find_in_a-Unnamed_1
Genes (2254): PSMC2 TMEM237 STRN4 KIF5B ROR1 HNRNPAB VDAC2 PSMD2 RPS11 PSMC6 CALR XAB2 PPP2R1A NEK9 FXR2 CCAR1 MAP4 LGALS7 DLG5 TEX2 IK SRM P3H3 APPL1 IGF2BP3 MED14 TPM4 PABPC4 CAPN2 ABCF3 DEPDC7 H1-5 UBN2 ASPH STX7 LMNA ACTL6A OTUB1 SH3BP4 MLF2 SREK1IP1 MCRS1 ARHGAP29 TGM3 MYO6 RPL13 EIF5B EIF3D TRAP1 ZC3HAV1 SMC3 GTF3C4 TPD52L2 RAB11B ATP7A EIF2S2 HNRNPF RELL1 FARP1 MARF1 RAB35 ELP5 PACSIN3 USP33 SLC12A2 TJP2 FKBP15 XRN1 ARHGEF1 ACSL3 RAPGEF6 KPNA3 HAL CCT4 XRCC5 YTHDC1 HNRNPM WARS1 EIF4G2 SNX1 EPPK1 ARF5 SUZ12 NAA50 GLYR1 VPS33B ZW10 RNF214 GPRC5A BRIX1 YY1 ELAVL1 SPAG1 RCC2 RALGAPB RAB3GAP2 HSPH1 AGO3 RAI1 TXNRD1 LONP1 ENAH ARAP1 TNRC6A MON2 CTSA ZNF512B STRAP LPCAT1 ZFC3H1 ITGA5 GTPBP4 RANBP2 ZNF326 AHSA1 NCLN HGS NOL7 ELOB SNX6 RPL28 SLC35E1 SHC1 SNRPA ARHGAP35 ARL3 LIMA1 MYL9 ACTN4 RPL37A TOP1 TRIP10 HTRA1 ATP5F1A MICAL3 DDX41 XRCC6 CHAF1A UTP6 S100A11 PCNT RAB5C PKM GMPS THBS1 UBE2M SNX29 RRP8 CDK2 PMVK DSC1 ADAR GNAI2 SPTLC1 AP3B1 GPRIN1 ALYREF CTCF ACOT9 CGAS LBR KIAA1217 WDR7 PPIL1 CCT6A AAR2 BABAM2 TNRC18 RABL6 HSP90AB1 CNOT12 HSP90B1 SRSF10 HNRNPH1 AP2A2 CFL1 PPP1R18 FCHSD2 CSE1L RBM8A ISG20L2 ANLN BIRC6 USP7 TOE1 ATP5F1B PARK7 FKBP4 HSDL2 RFTN1 CACTIN RAB11FIP2 NOP2 SNRNP40 RPS27 DNTTIP2 GTF2I NKAP TNK1 EPN1 KDM1B SRPRB TAF2 TRIM28 IST1 SLC1A5 DNAJA2 DDX24 ILF3 RAB11FIP1 ARL1 CLU MCM5 YARS1 MTA2 NCBP1 C1orf35 CHORDC1 CCAR2 MOV10 SNRPC RPS9 CCT8 RAN FAT4 RELCH THOC2 FIP1L1 ZC3H14 PRKD3 STX6 SH3PXD2B ACTR2 HARS1 RAB18 ZYX MED12 TAF4 DDB1 DHX38 TUBB8 GNL2 NOC4L LRP6 ARCN1 ZC3H18 CUEDC1 NOS1AP PARP2 RAI14 SLC12A6 CDC73 IPO7 CLASP2 ATP1A1 MYCBP2 TNPO1 PDLIM1 BLTP3B GFPT1 INO80 NFIB DISP1 RPN2 PPIB SAR1A RACGAP1 COMMD8 RABGEF1 GGA1 DENND4C TRMT10C CKAP5 ANKH MAP2K2 SRSF5 ZC3H7A POLR2L BEGAIN ARFGAP2 RICTOR MFF H1-3 SNX3 MPRIP PC KIF13A SPATS2L PRC1 SP110 LSG1 SYNE2 ACTB TAF6L RAP1B STRN NT5E CFL2 MIF ARHGAP5 SMARCD2 CAPG ARHGAP39 TPM2 RASAL2 FLNA TAGLN SEPTIN7 ECE1 CLIC4 MAP2K1 TTN GPC1 PPHLN1 CAST CANX PSMA7 NPM1 PICALM TNS3 POLA1 SMC4 APC ATL3 CCT7 SLC39A14 CNTLN RSF1 CORO1C BST2 LUC7L2 PPIG FAM219A TAF9 POF1B HSPB1 ANTXR1 ASPM KCTD3 PSMA2 EIF3B RASA3 NOL6 GAR1 STK24 PLRG1 DDX52 CAPZB SRSF6 ASNS NUP155 DAXX ANXA5 DENND6A RAF1 ABCC5 RPL4 DARS1 ELOA RPL3 DIDO1 TNK2 KPNB1 PPME1 RPS14 EMD SEPTIN9 SCYL2 EIF4G3 EIF2B4 RRP9 PLK1 MRPS27 PRPF40A SRRM2 TBC1D2 BLM PSMD3 NAT10 EBNA1BP2 PELO RPL9 SLC7A11 HNRNPH3 RTRAF RPS25 FXR1 THOC7 UPF2 IFIT5 SRPK2 BCAS2 SLU7 PLA2G4A PIK3R4 HERC2 TNPO3 MVP UBN1 CNPY2 HNRNPUL1 HNRNPH2 NAP1L1 PALLD MCM7 GNE KRAS MECP2 RPL38 NEDD1 DDX54 MCM3 EXOC4 STK38 XIAP SMARCD1 PEX14 U2AF2 S100A4 RPL7 ANKRD12 GAPVD1 MAPRE1 VASP ANKRD44 PDIA6 PACS1 C1orf226 SEC22B RPS8 SMARCC2 PSMA4 SF3A1 SPRR2D PRPF4 BRCA1 UMPS DCAF13 SLC22A5 MYO18A LUC7L3 RHEB SLAIN2 THOC6 ATIC CABIN1 CPSF2 STX10 UBAP2L TCP1 MPDZ VTA1 CDC42BPA NAA10 PSMA5 GBE1 PTGES3 SND1 ELP4 SEC23B ATP2A2 NUP188 C1orf198 YWHAB MTUS1 ATXN10 CHD4 PCCA TAF5 RBMX2 SCAMP3 H1-10 NUCLEOLIN ROBO1 CAVIN1 GFOD2 ALDH18A1 PSMA1 NECAP2 PARP1 KRT6B ABLIM1 PGK1 AP1M1 SNAP23 EEF1D RPL34 POLR2K SLC38A5 SLC25A11 PSMB1 RPL31 SNTB2 PSMG2 ECD BPTF FLOT1 CHD8 BRCC3 URB1 FAM120A PWP2 ANAPC1 EHD1 PRRC2B PNISR EIF3I KIF14 SMARCE1 TSC22D4 RPL23A CLTB CAT NIP7 EFTUD2 TUB PRDX1 H4C1 SMAP1 MRE11 CLK2 DYNC1LI1 NSD3 ZC3H15 STT3A MAP2K3 LNPEP TRIP12 NBR1 FAM177A1 S100A9 TPM3 NECAP1 CRTAP ADAMTS15 NUMB FERMT2 DDX1 PRMT5 CSRP2 VTI1B TXNDC5 RBM25 PPA1 NCKIPSD GORASP2 YWHAE VIM USP16 H3-7 SNAP29 GPATCH8 EPRS1 STXBP3 SYNM COBL SRPK1 ANKHD1-EIF4EBP3 SEC31A TACSTD2 MINK1 CLIC1 RRP12 CDC42 PAK2 FNBP1L RPL35 LMO7 AHNAK2 CDC37 LAS1L CIAPIN1 NHP2 TTC1 SGO2 DNTTIP1 CNOT1 HSP90AA1 PTPN23 PLEKHH3 HCFC1 ARFGEF1 GNB1 DDX47 PALM2AKAP2 GPATCH1 RPS7 VPS28 ANKRD28 NEK7 SART3 MRPS34 EIF5 DOCK11 GSPT1 MRPS22 SERPINB4 GLS GEMIN8 MATR3 KIF13B KPNA6 SYMPK CTNNA1 CTPS1 LTV1 YWHAG NPR3 IPO8 TRIM27 GPATCH4 RTCB H3C1 PARG STK38L NOL12 PDIA3 ATP5F1C EEF2 SF3B2 TGFBI HACL2 YAP1 U2AF1 CPSF6 DHX36 ITGA6 STXBP1 RBMX SF3B4 NUDT5 USO1 CYLD JMJD6 CLINT1 TAF3 OCRL NOP58 USP8 STAT3 WNK1 MED17 CETN2 MAPRE2 EZR RPS15A PIMREG ANKLE2 NCOR1 ALDH1B1 SEC13 SMARCD3 CHD3 CALCOCO2 ITGB1 PDCD11 COPZ1 RBM39 MED19 CACHD1 NUP54 SLC30A6 S100A6 RAB5B PSMD11 POTEI TMEM131 MIB1 SNRPE PFKP LPP SFXN1 CRYAB C1QBP AGPS ANKHD1 DNM1L UGP2 AP4B1 P4HB EPN2 PDXK GSDMA ECT2 CORO1B NDUFA9 RAP1GAP NR3C1 PPIH TOM1 SNX12 GOLGA3 DDX55 PXN TYMS ATXN2L CIT PHRF1 TNFRSF10A ANKFY1 PCNX3 SLC38A1 RPL15 ARID2 RALY INO80E AP2M1 HSBP1 TJP1 RBM14 CAD AKR1C2 PHF5A MVB12A SREK1 EPB41L2 BRD9 DVL3 SAP18 RFC5 SERBP1 NASP ARPC1B CDV3 KHSRP SLITRK5 MYO10 SPNS1 SNAP47 SLK COPG1 RSRC1 HELLS YBX1 DDX39B SYNCRIP PHETA2 TSR1 SUN2 DSP PGAM5 GAPDH CSNK2A2 HAUS8 CWC22 NOP10 WDR46 TLN1 AATF EEF1G NUP205 SHROOM3 GCLM PPP2R2A HAUS6 PRPF19 RUVBL2 DIAPH1 RTN3 DOCK7 HDAC2 SLC25A6 GSDME DSG1 SLCO4A1 SCAF1 PDHB YWHAQ HSPA4 FAM114A1 CYSRT1 TMOD3 RAD21 KHDRBS1 GULP1 SLC12A7 PIK3C2B SDHA YTHDF2 PYGL MYH10 SESTD1 PFAS FAM50A DAB2 VPS45 POLR1F DHFR EXOSC10 CSTF2 NOC2L MYO1B ABCE1 PSMD5 CENPC PCDH7 CHMP4B GGA3 SMARCA2 DPM1 PDLIM7 PHGDH PSMC3 ICE2 RPS3A HNRNPK EP400 PRAG1 CAP1 RPA2 THOC5 CPS1 SIPA1L3 TRIM25 GLRX3 MYL6 ARHGAP17 COPS2 RPS5 UBA1 CBX3 PHLDB1 UBTF DDX39A HSPA8 PAPSS1 POLR2B SRRM1 NOSTRIN USP6NL GTF3C1 COMT CKAP4 RPL19 CLCN7 SMC2 HEG1 HMG20A SPTAN1 TADA1 NFIC MED23 SFSWAP EHD4 NDC1 UCHL5 IRS2 PKN2 DCTN1 OSBPL11 RPRD2 CCDC47 MCAM FLVCR1 HADHB THOC3 HNRNPD EDF1 YTHDF1 PHB1 SUMF2 IPO9 SNRNP200 ATP6V0D1 SRSF3 SEC24C WDR12 PUF60 UBAC2 RCN1 PSME3 DNM2 COL25A1 TCF20 RSBN1L NOL10 TCOF1 PIP4K2A UTP4 WDR43 CASP14 CEP43 CEP55 NOL11 PDCD6IP STIM2 PRKAR2A MED15 NAV1 PSMD1 EIF4B NSD2 G3BP2 FMR1 TGFB1I1 SERPINB12 NKRF LRRC59 BUB3 SGO1 THRAP3 EVPL CSNK1A1 AGAP3 MARVELD2 APBB1 FUBP3 CAPN1 ANGEL1 RBMXL1 TTF1 IQGAP1 STIM1 BLMH CAMSAP1 HNRNPU RAB34 IGF2BP1 TCF12 HMGA1 NUP62 MIA3 DHX30 NOP56 ALDOA RAB5A RNPS1 CEP97 FLNC HYOU1 TKT PRKACA PSMD7 NUP98 RAD23B ASRGL1 PABPN1 CCDC88A KIF21A UBAP2 GALNT2 BUD31 MAP4K4 SF3B1 RACK1 GNL3 FAM193A GFOD1 PDS5B PHF10 EHD2 DSG2 FAM114A2 ARHGEF7 DHX9 AZGP1 CALU SNRPF PDCD5 BMS1 RNPC3 NKTR STT3B COG1 ARPC5 NRBP1 XPO1 SUPT20H MPND SCAMP1 DDX27 KIAA1549 CTNNB1 PTMS NOL9 PFN1 LGR4 HAUS3 TWF2 LARP4 FCHO2 SPAG9 PDE4D DNAJA1 RASSF8 ITGA1 SMCHD1 SRSF11 ZDHHC5 REXO4 GPI NUDC ISG15 TAB3 DDX20 TXN BANF1 STMN1 MYL12A GNAI1 RAB21 SYNJ2 RARS1 CLIP1 STIP1 WASHC2C TMEM132A LIMCH1 DPYSL2 PPFIBP1 CTSD PPP1R13L NGDN NOP53 RBBP7 RPL35A CCDC12 CD2AP CCDC102A PPIP5K2 ZNF512 PPIE IGSF3 LRRC8A NQO1 HELZ MRPS5 SNRPD3 NEMF DDX10 CDC37L1 CHD6 UGDH ATAD5 CPSF4 ADNP GDI2 EPB41L1 EFHD2 ROBO2 MPHOSPH10 SUGP2 PSMC1 AAAS RPS24 MRPS12 GNS AKAP17A MADD SPAG5 RAB27B RPL11 ARF4 MTA1 NUMBL CPNE8 WASHC4 VPS13C UTP14A CCN1 GOSR1 KPRP GTPBP1 LPL SLC6A9 VDAC3 TMF1 ZCCHC4 TANK NUP88 POLR1H PHF6 CARMIL1 JPT1 PRSS23 GART ZC3H13 WIPF2 NUP214 OXSR1 RRP7A AP2A1 DHX8 TTC28 CLTC ITGAV BAIAP2 UTP18 ARPC2 PRPF38B PLOD1 ZNF770 AFG2A PRPF31 KIRREL1 MAPKAP1 PRDM10 ZNF281 RRP1B TSPYL1 BAG3 REPS1 AZI2 ATP6V1G1 LAMTOR1 MTA3 CHD2 DCBLD1 RRS1 NOP16 CEP85 PRDX5 VIPAS39 RBM19 KDM5A RFC4 SLC7A1 RPL30 EPB41L4B RPF2 TAX1BP1 DSC3 FYRD1 AHCTF1 TES TBL1XR1 USP42 RPL7L1 TAB2 ZCCHC17 SPECC1 PTDSS1 RFC1 INF2 ARPC3 ALDH7A1 HP1BP3 ALMS1 PEG10 RBBP6 MORF4L2 SF1 RABGAP1 NSD1 PEAK1 PRKDC PSIP1 ACIN1 RAB32 RPS20 NONO RPS18 KLHL7 ABCC1 PPP1CB PHIP LRBA CTNND1 NXF1 OSBPL9 TPX2 PKP3 PTPRJ RANGAP1 BCL7C RRM1 TWF1 PHF2 ATP11C GLB1 AP1G2 POLR1B SMG7 PTPRF SURF6 PRMT1 FABP5 LMBRD2 GEMIN4 CCDC86 ZFYVE1 RAD50 SLC16A1 PSMD13 FRG1 SLC25A10 PRDX6 ANXA7 FUS ITSN1 BICRA DCLRE1A BAIAP2L1 SDAD1 RSBN1 TTLL12 CIP2A SYNJ1 SNCA LRP5 STX5 PBK PA2G4 DPYSL3 SVIL GLO1 NAMPT GGA2 PKN3 RRP1 USP14 POLR1E AHNAK NNT SLC16A3 RBM22 TOPORS ENO1 NAA40 PIH1D1 PPFIA1 SNRPD1 ITGA2 RPS13 HMGXB4 DCP1A ERH AFTPH MGA ITGA3 MCM6 AK1 VARS1 MYO5A ACTA2 C11orf98 PIP4K2C EIF3H CDH2 MTR NUP160 KDM3B C10orf88 DOCK9 MYBBP1A VAMP7 LTF PRUNE2 CDC123 HAUS5 ATAD2 AKAP12 PDCD6 PCBP1 SRSF4 ARGLU1 CEP170 DDX50 TAOK1 HAX1 PAIP1 RPLP1 CTDSP2 AKR1C3 TRIP6 LARP1 PARVA PBRM1 BUD13 RRP15 MLLT10 ANKRD11 SEPTIN10 SEC24B DCD SF3B5 SWAP70 LLPH HLA-A ZNF280C SRSF2 ARHGAP21 CTSC NCAPH CRYBG3 RNH1 TAF7 RHOA DCTN2 PKN1 UBAP1 JUNB GEMIN7 ARHGAP1 SQSTM1 TTK AIMP2 RUFY1 HIP1R ERBB2 MIDEAS ZNF598 DST RAPH1 SEC23IP PDE3A TUBGCP3 LDHB GANAB KMT2A SRSF1 AFF4 DNAJC7 ATP6V1B2 PSMC5 LRP1 LRWD1 KRT18 SNW1 MSH2 IARS2 LMNB1 ZFR TNFAIP2 PKP1 PGLS MTHFD1 HUWE1 NUBP2 PAXBP1 ING5 CTTN CRCP LUC7L UTP20 HEATR1 SLC25A29 GTPBP6 PUM3 ALDH3A2 H1-1 RPLP2 UTP15 BZW1 DBNL ACO1 CAMSAP2 UBXN1 EGFR THOC1 CC2D1A FADS2 PPP6R3 SMAD4 CPSF1 ABCF1 VASN EIF4E DYNLL1 GIT1 BAZ2A CAND1 SYTL4 STAM UBR1 KPNA1 PLD1 RPL22 NIPBL HNRNPA3 LGALS8 TBL3 DENND1A AGO2 HIRA PRKAA1 STK3 CAV1 ARPC5L CLTA ARHGEF2 IKBKG NDFIP1 NBAS PAK1IP1 NAP1L4 EEF1B2 TP53BP2 PRDX4 TBC1D5 RBBP4 DERL1 KIF15 SFN TACC2 TPI1 ARFIP2 AHCYL1 RPL8 TRA2B PRKAR1A TMPO WDR75 CLPTM1L RC3H2 TMEM43 NPNT RPL14 NSUN2 RAB10 EDIL3 ESYT2 TAGLN2 EDC4 YWHAZ ATP13A3 TRMT112 SLC39A7 NAPA WDR1 ARL15 FBXO45 HSD17B10 PPP1R12A PLXNA1 PRKCI RPS15 ARG1 DTYMK SRSF9 PARD3 H1-2 CDK12 SRSF8 SERPINB3 BCAR1 METAP2 PTPN12 LAMTOR3 RPF1 DDX18 RCL1 GET3 MCU CHD1 ZFYVE16 MFAP1 CBR1 ILK HSPB8 SLTM CNN2 TUBA4A LMAN1 CAAP1 AFAP1 INPPL1 DDX56 CUL4A PABPC1 SYNRG ARFGEF2 PPP1R15B AGFG2 DMD SCFD2 LRRC40 SASS6 EIF3L IFI16 FLRT2 BMP2K ATP6V1A PHB2 HEATR5A SCFD1 COPE RPS2 MMS19 TGM2 GOLGA2 RALBP1 KANK1 AGAP1 ANKRD52 PLOD3 AQR NOTCH2 UNC13D DHCR24 SF3A2 PKP4 SHMT2 SRP72 ADSL CACYBP NCOA4 AKAP13 HDLBP TTF2 EPHA2 LYAR PLOD2 TAB1 TACC1 NACA PDXDC1 POLR2C CCPG1 FBL SF3B6 GIT2 MRPS11 RPL23 UPF3B MBD2 MSN TAF6 SF3A3 AP3S1 DDX42 RPL10A RPL5 CCDC71 TWNK POLR2E PHF14 GEMIN5 ACACB CPNE1 SF3B3 RHOC ANXA6 AHCY SNRPD2 NOC3L STON2 NTMT1 ERCC6L SLC7A2 IARS1 AGFG1 SEC24A RBM28 ITGB8 CEP152 CDC5L DBT SH2D4A PRRC2C CPSF7 GRB10 EFNB2 CRIP1 DDX6 FAM111A DNAJB11 SPEN MPHOSPH8 KCTD12 IMPDH2 PRPF38A ACLY ARHGDIA MRC2 FBXO30 EIF4G1 CKB SH3GL1 MTMR2 ARPC1A SMC1A MTRR MARK2 POLR2H KIAA0319L IMP4 S100A7 RSU1 VANGL1 UNC45A DPY30 MRTO4 RPA1 DKC1 ASCC3 DDX23 AP1G1 NCOA7 RUVBL1 CACNA2D1 ABCD3 ZNF800 MAGOHB COLGALT1 RPL32 CCDC137 BRD7 RPS6 DDX21 COPA FTSJ3 HIP1 COL5A1 PCCB CWC15 MAP1A HBS1L KIF11 KLC1 MSH3 SMARCB1 RAB7A ZBTB11 WASL CUX1 TSPYL2 RPL10 VPS37A SLC39A10 CHLSN FGFRL1 PIK3C2A SLC25A3 WDR74 DNAJA3 TUBB4B EIF3J TBC1D10B PRRC1 PIP TPT1 JUP LYPLA2 MYOF APRT RPS4X PLIN3 PALS1 EIF2AK2 ESYT1 PGD NECTIN2 DDX17 PSMB2 DOT1L GOLPH3 CHAF1B CSTB YWHAH RAB14 ATP2C1 PRPS1 GOLGB1 EIF6 PSMD12 ZMYND11 PFKM MPZL1 DNAJC21 UTP23 FBXO28 NCOR2 SETD3 ABCF2 DYNC2I1 ANO6 STEAP3 EXOC7 SAFB2 PPP1CC BCAR3 USP5 ITPR1 PDAP1 TUBB GNB2 KPNA2 CCT3 RPL36 LIMD1 CSRP1 COPS4 KNL1 RBM17 KARS1 TEX10 EIF4A1 STX4 RPL27A ARHGEF10 SMARCA5 CSDE1 LDHA LAMTOR2 FKBP10 TNC G3BP1 ORC3 SRP68 LRPAP1 CPNE3 IRAK1 SURF4 HAUS1 H1-4 MEAF6 TMEM165 CEPT1 IGF2R RPS12 PI4K2B RNF121 RPS3 G6PD PUM1 TAF10 TPD52 ASH1L SSRP1 MACROH2A1 RSL24D1 CDKN2A RAB27A AAK1 NSF NHERF1 ANKRD17 DYNC1H1 IPO5 PALMD AKR1C1 PLCB4 BIN1 TASOR2 BAZ1A ARFIP1 NUP107 FSCN1 RANBP1 ATP2B1 GRWD1 SPTBN2 FN1 AARS1 MDC1 SEC23A RPS17 APTX XPR1 RNF213 ACACA ACTR3 ASAP1 DVL2 SIPA1L1 PODXL PMM2 H3C15 ERBIN EIF4H PLAA PPP6C MYO5C NOTCH3 GAK EPS15L1 USP10 VCL BAG2 SNRNP70 NSDHL HNRNPL GRAMD2B TPR LASP1 FUBP1 RPN1 SDC2 OXCT1 CHD7 CXADR EDC3 SLC25A13 HNRNPA0 XPC MCCC2 ATAD3A IMP3 CDC40 SNIP1 ITCH NECTIN3 RPL27 COIL EIF3F BOD1L1 NES SLC39A6 USP9X RAE1 SSB DNAJB6 PLEKHA2 HMMR FHL2 COPB1 EIF4A3 DHX33 RPS23 PRDM2 ADCY9 DHX15 UBE2I DNAJB1 EIF2S1 ACTR8 CCDC6 AP3M1 RAB3GAP1 RHOG TRPM7 AFF1 NRDE2 SMARCA1 SRSF7 RPL12 WDR77 ROCK2 OGT RAB3IL1 DIMT1 TRIP4 BCL7B STX8 SMAP2 PRKCA ARFGAP3 C5orf24 CRNKL1 RPS6KA1 LRRC47 LGALS3 CEBPZ NCAPG L1CAM FCF1 LRRFIP1 UTP11 RSL1D1 LARS1 AKAP10 MYO1C SERPINH1 BCLAF1 SCIN SEC16A ASCC1 SLC3A2 YKT6 HSPD1 AUP1 POLR1A ATRX NPC1 SKP1 USP15 PLEC INO80D FARSA DIAPH3 FASN BRIP1 GOPC YES1 TFG LRPPRC UPF1 H1-0 RPL18A TOMM34 REPS2 TUFM AP1B1 RPL6 PRRC2A SLC25A5 NUMA1 DNAJC13 SLC4A7 TPM1 RAB11FIP5 AP2S1 RBM34 ANXA1 BSG TMOD1 SRPRA PHACTR4 STARD3 TYMP METAP1 PSMD14 ZNF609 DDX31 PRDX2 TRIO TOP2A CALML5 RALGAPA1 DIAPH2 PRPF3 AP4E1 MAT2A SMOC1 DAG1 RPA3 DEK NUP153 LRP8 EIF3M SHTN1 PES1 EIF3A GSTP1 SRP54 ROR2 PSMC4 BET1L EHBP1L1 U2SURP PSMD6 RAB1A FAM111B POLR1G BCR RRBP1 LARP7 LRP4 MYPN TAOK2 NUFIP2 POP1 RTN4 BRD1 VLDLR NFRKB ITGB5 BBX PON2 KIF23 RFC2 HSPA9 NIBAN2 NCK1 NDRG1 GNAI3 SDCBP YIPF5 AKAP8L MAP7 SART1 AP1AR TNRC6B SLC20A2 CHERP TAF9B AXL KLC2 ATG9A TRIP13 SPTBN1 SAP30BP VPS4B PPL ATP5MG ATP6V1E1 LUZP1 CEMIP2 SACK1B NIFK EIF2A TUBB6 CYB5R3 DDOST CDC42BPB FAU FEN1 ACTR1A GATAD2B ILF2 KNOP1 KIDINS220 MCCC1 S100A8 NSA2 WNK2 VCP H2AC21 KRI1 TPCN1 KANK2 SAFB NOSIP WDR3 LRCH3 SON ZMYM1 RBM15 TAF15 SLC27A4 RPL24 PNN VDAC1 CD44 CRIP2 CCNB1 CIRSR DDX46 AIMP1 APBB2 RPS16 SMARCC1 DRG1 SNU13 MORF4L1 BOLA2 CBX5 MYH9 KIAA1671 NUDT21 SEPTIN11 CBX1 NUP85 TP53BP1 CALD1 TSG101 HNRNPC ACOT8 ARFGAP1 RAB9A HSPA5 CAPZA1 DHX37 PDLIM5 NEXN BICRAL DIS3 EIF3E SLC2A1 HNRNPDL SUN1 TCERG1 WDR36 CCT5 LAMTOR5 YTHDC2 MTREX MCM2 LMTK2 ZDHHC8 MYL1 DDX5 TIMM50 USP36 CCT2 CD59 AP2B1 KIF4A SEC61A1 NAB1 ETFA ETF1 ITSN2 DBN1 SLC4A2 BAZ1B ICE1 TRIM47 BASP1 RP9 GIGYF2 FAF2 ZNF384 BCAS3 ATP9A ARID1A MTDH ELP1 KRR1 PPP6R2 SYAP1 HNRNPA1 ABRAXAS2 CAPZA2 STAMBPL1 AP4M1 RBM10 MEPCE AASDHPPT UBR4 NOB1 MCM4 GATAD2A HNRNPR COPB2 SERPINB5 CTTNBP2NL RPLP0 HADHA TBK1 BAZ2B SFPQ EHBP1 MAP1B KTN1 MAK16 LDLR TFRC PRPF8 RPL7A EIF3G LDLRAP1 LRSAM1 SLITRK4 PRPF6 SNCG NCAPD2 MRPS9 GCN1 SRP14 RPL21 TECR SCYL1 STOM AMIGO2 SLC12A4 GOLGA4 PPIA RPS27L SUMO1 ARL6IP4 GSN TOP2B RPL29 MISP MAP7D3 CLK1 CEP350 RPAP3 MKI67 SLC7A5 SNX9 SPART RPL18 HEATR5B PLS3 HDAC1 OSBPL8 RCC1 SLC38A2 POLR2A SPATA2 ADAMTS1 CDSN ARF1 DSTN MAP2 LGALS1 CPD RIOK1 PEX5 ZNF106 PTBP1 EXOSC9 SBDS GCC2 ITPRID2 DNMBP DRG2 STAT1 KPNA4 NF2 PATJ PLEKHA5 BUB1B PPP6R1 TRA2A SLC30A1 MYL6B TRIM16 LSM12 RIF1 DENND2B DMXL1 MRPS31 HINT1 WIPF1 CDC42EP1 PRP4K POLR1C TUBA1C PFKL PIKFYVE XRN2 RPS28 FLOT2 SYNPO MET ELOC IGBP1 RPSA TFIP11 MED1 BZW2 AP3D1 TRAF5 MYH14 TRIP11 AKAP1 UQCRC2 MBD3 BOP1 LAMTOR4 LRP10 MYO1E CAPRIN1 TMEM33 SUPT16H RABEP1 MAGED2 CSPG4 PATL1 FLII GIPC1 TSC1 PCNA NUP133 GNL1 TARS1 ASCC2 SMAD2 SNRPA1 ALPL WIPI2 KIF21B CBS GEMIN6 CMPK1 EPS15 PAICS NOLC1 CAPNS1 TANC1
